Gene lists read by software from the paper's tables and supplementary files (Rummagene). Names were converted to human gene symbols, whatever the organism studied; row order is not kept.

Genes (6): C4A, CD4, SLC25A5, C3, C2, C5
Column: genes-12-00039.nxml--Sample
Caption: the results of targeted relationship and functional regulation network. The results are shown in **Table 4**  Key ceRNA regulation axisCREBRFADRB1IHHADRB3CDH15PIK3CDITGB8HGFPDGFRBRAPGEF4GRHL2DOT1L

Genes (12): PDGFRB, IHH, PIK3CD, DOT1L, HGF, RAPGEF4, CREBRF, ADRB1, GRHL2, ITGB8, CDH15, ADRB3
Column: genes-12-00039.nxml--mRNA
Caption: the results of targeted relationship and functional regulation network. The results are shown in **Table 4**  Key ceRNA regulation axisCREBRFADRB1IHHADRB3CDH15PIK3CDITGB8HGFPDGFRBRAPGEF4GRHL2DOT1L

Paper: PMC7824448
